Gene lists read by software from the paper's tables and supplementary files (Rummagene). Names were converted to human gene symbols, whatever the organism studied; row order is not kept.

Genes (113): ARID1A, ATM, B2M, BCL2, BCL6, BCLAF1, BCOR, BIRC3, BRAF, BTG1, BTG2, CARD11, CCND1, CCND2, CCND3, CD36, CD58, CD70, CD79A, CD79B, CHD2, CIC, CIITA, CREBBP, CXCR4, DDX3X, DTX1, DUSP2, EBF1, EGR2, EP300, EZH2, FAS, FBXW7, FGFR3, FOXO1, GNA13, H1-2, H1-4, H2AC21, HLA-B, ID3, IGLL5, IKBKB, IRF4, IRF8, ITPKB, JAK2, KIR2DL1, KLHL6, KMT2A, KMT2C, KMT2D, KRAS, KRT20, LRP1B, LRRN3, LYN, MAP2K1, MAPK7, MED12, MEF2B, MPEG1, MTOR, MYC, MYD88, MYOM2, NCOR2, NFKBIE, NOTCH1, NOTCH2, NOTCH3, NRAS, NRXN3, NSD2, P2RY8, PCLO, PIK3CA, PIK3CD, PIM1, POSTN, POT1, PRDM1, PTPN6, RAG1, RET, RIPK1, ROBO2, SAMHD1, SF3B1, SGK1, SIN3A, SLITRK3, SOCS1, SPEN, STAT3, STAT6, TBL1XR1, TCF3, TET2, TGM7, TMSB4X, TNFAIP3, TNFRSF14, TP53, TRAF2, TSC2, TYK2, UBE2A, XPO1, ZFP36L1, ZMYM3, ZNF608
Column: Table1.xlsx-gene_list-ACTB
Caption: Click here for additional data file

Genes (16): B2M, BTG2, CD79B, CIITA, DUSP2, EZH2, H1-4, IGLL5, ITPKB, KRAS, LYN, MYD88, PCLO, SGK1, TBL1XR1, TCF3
Column: Table1.xlsx-mutation-Gene_refGene
Caption: Click here for additional data file

Paper: PMC10657880
